Paper: PMC9697688
Gene lists read by software from the paper's tables and supplementary files (Rummagene). Names were converted to human gene symbols, whatever the organism studied; row order is not kept.

Column: vetsci-09-00609.nxml--Genes
Caption: designed using BLAST and synthesized as previously reported and all information is presented in (**Table 1**)  Information on the primer sequences used for real-time PCR analysisGAPDHBAXBcl-2POU5F1NANOGSOX2VIMc-MycKlf4KRT8TEAD4CDX2
Genes (11): BAX, BCL2, CDX2, GAPDH, KRT8, MYC, NANOG, POU5F1, SOX2, TEAD4, VIM
